Paper: PMC11511720
Gene lists read by software from the paper's tables and supplementary files (Rummagene). Names were converted to human gene symbols, whatever the organism studied; row order is not kept.

Column: 467_2024_Article_6468.nxml-Table_1-Causative_gene; 467_2024_6468_MOESM4_ESM.xlsx-Sheet1-Unnamed_1
Genes (12): COL4A4, LAMB2, SMARCAL1, NUP85, WT1, NPHS1, PLCE1, ACTN4, INF2, TRPC6, NUP93, ARHGAP24

Column: 467_2024_6468_MOESM3_ESM.docx-0-ACTN4
Genes (10): COL4A3, COQ8B, ANLN, ARHGDIA, CD2AP, COL4A5, ANKFY1, AVIL, COL4A4, ARHGAP24

Column: 467_2024_6468_MOESM3_ESM.docx-0-COQ2
Genes (11): INF2, GAPVD1, ITGB4, GON7, FAT1, CRB2, DLC1, CUBN, COQ6, EMP2, ITGA3

Column: 467_2024_6468_MOESM3_ESM.docx-0-ITSN1
Genes (11): LMNA, KIRREL1, LAGE3, MAFB, KANK2, LMX1B, KANK4, ITSN2, KANK1, LAMA5, LAMB2

Column: 467_2024_6468_MOESM3_ESM.docx-0-MAGI2
Genes (11): NPHS2, MYO1E, NUP205, NUP93, NUP160, NPHS1, OSGEP, MYH9, NUP133, NUP107, NUP85

Column: 467_2024_6468_MOESM3_ESM.docx-0-PAX2
Genes (11): PODXL, SGPL1, PDSS2, SMARCAL1, TNS2, PRDM15, SCARB2, PTPRO, PLCE1, TBC1D8B, TP53RK

Column: 467_2024_6468_MOESM3_ESM.docx-0-TPRKB
Genes (7): TRIM8, WT1, WDR4, TTC21B, XPO5, TRPC6, WDR73
